Paper: PMC12402162
Source: Rummagene, which extracts columns of genes from supplementary tables. Genes are given as human symbols even where the study used another organism, and not in the table's order.

Column: 41467_2025_63204_MOESM4_ESM.xlsx-Fig_4B-D-Unnamed_9
Genes (29): SPP1, NR1H2, HCRTR1, APLNR, CXCL3, CYP11B1, MDK, APLN, DHCR7, HCRT, PTPRS, PTN, NTRK3, NAMPT, NPBWR1, ACKR1, NR3C1, MIF, GHSR, NPW, PPARD, SULT1A1, ANGPTL4, DHH, NUCLEOLIN, CDH11, SEMA3C, PTPRZ1, GHRL

Column: 41467_2025_63204_MOESM4_ESM.xlsx-Fig_4B-D-Unnamed_10
Genes (26): EPHA7, HCRTR1, HCRTR2, NR1H2, FGF17, CDH11, ACKR1, NTRK3, SATB2, APLNR, CDH6, NPBWR1, NR2F2, THBS1, BCL6, GHSR, ID1, PPARD, USP6, NR3C1, PTPRZ1, PLXND1, NUCLEOLIN, CDH8, CUX1, NPY

Column: 41467_2025_63204_MOESM4_ESM.xlsx-Fig_4B-D-Unnamed_15
Genes (42): APLN, GHRL, NPY, PTN, THBS1, EPHA7, PLXND1, ANGPTL4, CUX1, DHH, HCRTR1, CDH6, NR3C1, USP6, PPARD, BCL6, NR2F2, PTPRS, SULT1A1, NPBWR1, CDH8, HCRTR2, MIF, ACKR1, NTRK3, CYP11B1, NUCLEOLIN, NAMPT, SEMA3C, HCRT, FGF17, NPW, GHSR, NR1H2, APLNR, CXCL3, SATB2, PTPRZ1, CDH11, DHCR7, SPP1, MDK

Column: 41467_2025_63204_MOESM4_ESM.xlsx-Fig_4B-D-Unnamed_19
Genes (5): GPER1, GHRL, SPP1, SEMA3C, IL11RA

Column: 41467_2025_63204_MOESM4_ESM.xlsx-Fig_4B-D-Unnamed_20
Genes (6): CALCA, GPER1, GPR37, NTRK3, CYSLTR1, GHRL

Column: 41467_2025_63204_MOESM4_ESM.xlsx-Fig_4B-D-Unnamed_21
Genes (7): GRN, SPP1, CYSLTR1, CALCA, GPER1, GPR37L1, NTRK3

Column: 41467_2025_63204_MOESM4_ESM.xlsx-Fig_4B-D-Unnamed_22
Genes (11): PPARD, RARRES2, CYSLTR1, SLURP1, SLITRK3, NTRK3, SPP1, NR3C1, MDK, PTN, GRN

Column: 41467_2025_63204_MOESM4_ESM.xlsx-Fig_4B-D-Unnamed_23
Genes (10): NTRK3, PPARD, GRN, CYSLTR1, PTN, SLITRK3, GPER1, ITGB1, IGF1R, PLXND1

Column: 41467_2025_63204_MOESM4_ESM.xlsx-Fig_4B-D-Unnamed_24
Genes (12): SLITRK3, GHSR, MDK, CHRNB2, NRP2, PTPRS, PTN, GPR37L1, SPP1, PLXND1, NTRK3, ACVRL1

Column: 41467_2025_63204_MOESM4_ESM.xlsx-Fig_4B-D-Unnamed_25
Genes (9): IGF1, ITGB1, PLXND1, IL6ST, BSG, GRN, GPR37L1, NRP1, GPR37

Column: 41467_2025_63204_MOESM4_ESM.xlsx-Fig_4B-D-Unnamed_26
Genes (9): GRN, PTN, CYSLTR1, CHRNB2, KISS1, NRP1, MDK, PLXND1, PTPRZ1

Column: 41467_2025_63204_MOESM4_ESM.xlsx-Fig_4B-D-Unnamed_27
Genes (9): PTPRD, ITGB1, PTN, GHSR, SLITRK3, SMO, MDK, CCR9, NRP2

Column: 41467_2025_63204_MOESM4_ESM.xlsx-Fig_4B-D-Unnamed_28
Genes (9): IGF1, KISS1R, PLXND1, PTPRS, NTRK3, ITGB1, IGF1R, NRP1, CX3CL1

Column: 41467_2025_63204_MOESM4_ESM.xlsx-Fig_4B-D-Unnamed_29
Genes (9): PTPRZ1, SORT1, NRP1, SLURP1, PTN, CX3CR1, PTPRD, BMP10, MDK

Column: 41467_2025_63204_MOESM4_ESM.xlsx-Fig_4B-D-Unnamed_30
Genes (7): ITGA6, PTN, ITGB1, CXCR4, PTPRS, SLITRK2, PTPRZ1

Column: 41467_2025_63204_MOESM4_ESM.xlsx-Fig_4B-D-Unnamed_31
Genes (6): IGF1, NRP1, MIF, GRN, CXCR4, GHSR

Column: 41467_2025_63204_MOESM4_ESM.xlsx-Fig_4B-D-Unnamed_32
Genes (6): SLITRK2, PTPRD, PTN, CD74, PLXND1, SMO

Column: 41467_2025_63204_MOESM4_ESM.xlsx-Fig_4B-D-Unnamed_33
Genes (7): CCL25, PTPRZ1, PPARD, SLITRK2, IGF1R, PTPRS, KIT

Column: 41467_2025_63204_MOESM4_ESM.xlsx-Fig_4B-D-Unnamed_34
Genes (7): CX3CL1, PTPRD, CXCR4, PTPRZ1, ITGA5, KISS1, IGF1

Column: 41467_2025_63204_MOESM4_ESM.xlsx-Fig_4B-D-Unnamed_35
Genes (7): CXCR4, CX3CL1, PTPRS, PTPRD, ACVRL1, SMO, CX3CR1

Column: 41467_2025_63204_MOESM4_ESM.xlsx-Fig_4B-D-Unnamed_36
Genes (7): CDH11, SMO, MDK, KIT, IL6ST, PTPRS, C3

Column: 41467_2025_63204_MOESM4_ESM.xlsx-Fig_4B-D-Unnamed_37
Genes (5): PTPRZ1, CX3CR1, CX3CL1, KIT, ITGAV

Column: 41467_2025_63204_MOESM4_ESM.xlsx-Fig_4B-D-Unnamed_38
Genes (5): CX3CR1, PPIA, CXCR4, SEMA3E, CX3CL1

Column: 41467_2025_63204_MOESM4_ESM.xlsx-Fig_4B-D-Unnamed_39
Genes (5): IL6ST, SEMA3E, SMO, ITGB1, CX3CR1
